Source: Rummagene, which extracts columns of genes from supplementary tables. Genes are given as human symbols even where the study used another organism, and not in the table's order.

Genes (453): AARS1 ACAT1 ACSL6 ADAMTS13 ADCY10 ADH5 ADHFE1 AGTR1 AHI1 AK2 ALG6 ALKBH2 ANGPT4 ANGPTL1 ANO1 ANOS1 ANXA1 ANXA6 ANXA8 APC APLP2 ARID2 ARK2C ARL5B ARNT2 ARPC2 ATP5MJ ATP6V0E1 BASP1 BAX BCL2A1 BCL2L11 BHLHE40 BMP2 BMP4 BMPR1A BOP1 BRAF BUB1B C7orf57 CABP1 CAD CALD1 CALU CAMK2A CAMK2G CAPZA1 CARHSP1 CASP4 CBL CBX1 CCDC125 CD200 CD226 CD40 CD40LG CD59 CDC25B CDC42 CDCA5 CDK6 CEACAM1 CEBPB CEP57 CES1 CFAP20DC CFH CFL2 CFTR CIART CLDN3 CLEC4A CLIC3 CMC2 CNNM4 CNPY3 CNTROB COL4A3 COL9A2 COX6A1 CREB5 CREM CRH CRIPTO CRISP1 CRK CRKL CSHL1 CSK CSN3 CSPG5 CTSF CTSL CTSW CTTNBP2NL CX3CR1 CXXC5 CYFIP2 CYP26B1 CYP27B1 DCN DDX17 DDX49 DDX6 DDX60 DECR1 DIPK1C DMRTB1 DNAJB4 DNAJC27 DNAJC30 DUSP1 DUSP26 DYNC2I1 DYNLL1 DYRK1A EBF1 EDN2 EFNA1 EFNA4 EIF2S1 ELOC EMP3 ENO1 EPHA2 EPS8L1 EQTN ERCC5 ERG EXOSC7 EXT2 F2RL1 FAM107A FASTKD1 FBLL1 FBXL22 FBXO9 FDX1 FERMT2 FEZ1 FIGN FKBP5 FKBP9 FLRT2 FLT1 FNTB FOXP1 FPR1 GALNT3 GBE1 GFI1 GGH GJB3 GPD1L GPX7 GRK2 GTSE1 GUCY2C HAPLN1 HAT1 HBEGF HLA-DMA HLA-DQA2 HMGA2 HMGB1 HNRNPL HOXB6 HOXC6 HPCAL1 HPX HRG HS6ST2 HSBP1 HSD3B2 HSD3B7 HSP90AA1 HTR6 HYAL2 ICA1 ICOSLG IER3 IFIH1 IFNA2 IFNGR2 IGDCC4 IL17RA IL1B IL23R IL24 IL33 ING1 INVS IQSEC1 IRF1 IRF2 IRF6 ISG15 JAKMIP2 KCNIP1 KCNK9 KCNN2 KCNT1 KDM7A KIAA0040 KITLG KLHL17 KLKB1 LAMC2 LAMP2 LCK LCP1 LDHA LEP LETM1 LONRF3 LRMDA MACC1 MACROH2A1 MAFF MAML1 MAP1B MAPK8IP3 MARCHF1 MARCHF6 MBD6 MCAT MCC MCRIP2 MDFI MEA1 MED13 METRNL MEX3B MFSD12 MICU1 MMP3 MOBP MON1A MRPL12 MRPS6 MSI2 MSN MTTP MYCN NANOS1 NDN NDP NELL1 NF2 NFATC4 NFYA NGEF NHSL3 NIPBL NLRC4 NLRP2B NMUR2 NOG NOLC1 NOX4 NPAS2 NPRL3 NPTN NQO1 NR3C1 NR4A1 NRG1 NRGN NRP1 NTS ODF2 OPRD1 OR1L6 OR51F2 OR52J3 OSBPL5 OSM OTC P4HA1 PAFAH1B1 PAGE4 PALS1 PATL1 PCDH9 PCGF2 PDLIM5 PEX3 PFKL PHEX PHYH PI16 PIGZ PIK3C2B PIK3CA PIK3R2 PIK3R3 PKD1L1 PLA2G6 PLAUR PLD3 PLK4 PLPP1 PLSCR1 PMP2 PMPCA POFUT1 POP4 POU3F3 POU3F4 PPARGC1A PPM1D PPP1R18 PPP2R2C PPY PRF1 PRICKLE2 PRKACG PRKCA PRKCH PRKCQ PRRT2 PSMD2 PSME4 PTCD2 PTGFR PTK2 PXMP2 RAC1 RAG1 RALGDS RANGAP1 RAPGEF3 RASL10A RBBP7 RBP5 RBX1 RDX RFLNB RGCC RNASEH2A RNASEH2C RNF128 RNF44 RPA3 RPL23 RPL37A RSAD2 RSF1 RSPO3 RTN4RL2 RWDD2B S100A1 S100A10 S100A6 S1PR1 SAMSN1 SAMTOR SAR1B SCGB1D1 SCGN SCNN1A SERPINE3 SETD2 SGK1 SGTA SLC12A1 SLC13A5 SLC1A2 SLC20A2 SLC26A9 SLC35C1 SLC39A5 SMPD3 SNRPB2 SNX25 SOCS5 SON SOX10 SP4 SP6 SPG21 SPINT2 SPTBN5 SPTLC1 SRSF8 SSTR2 STAP1 STARD10 STAT3 STX10 STX2 SUGP1 SULF1 SUMO1 SUOX TAC1 TAS2R40 TBX3 TCAF1 TCF7L1 TEX101 TEX47 TFDP1 TLR3 TM6SF1 TMED1 TMEM151A TMEM156 TMEM255A TMPO TNFRSF1A TNFRSF9 TNPO2 TPGS2 TRAFD1 TRIM27 TRMO TSEN15 TSLP TSPAN8 TSPO TTC39A TUSC2 TYR TYROBP UBE2D1 UBE2Q1 UBE2R2 UBR1 UCP2 UQCRB UTS2B VASH1 VCAM1 VIP VLDLR VNN1 VPS37B VPS39 VSIG4 WNT9B XPNPEP1 YPEL5 YWHAQ ZDHHC11 ZFP91 ZHX3 ZNF154 ZNF646 ZNF671 ZNF706 ZNF771 ZSCAN18
Column: EMS117977-supplement-Supplementary_Data2.xlsx-6235_preselected_GeneSets-Unnamed_252
Caption: run the final BubbleMap analysis, we used a total of 24 selected gene sets (**Supplementary Data 2**)

Genes (453): AASS ABCA1 ABCB7 ABCG8 ABL1 ACSM2B ACTB ACVR1C ADAM17 ADIPOQ AIF1 AIF1L ALDH1A3 AMELX AMPD1 ANXA1 ANXA5 ANXA7 AP1M2 APC APOA2 ARFGEF3 ARG1 ARHGEF18 ARL4D ARPP19 ARRB1 ATP1B1 ATXN1 AVPR2 BACH2 BAD BAX BCAP29 BEX3 BHLHE40 BIRC5 BLOC1S2 BMI1 BTBD7 C1QA C1QL2 C1QTNF5 C1orf50 C4BPB CACFD1 CALML3 CAMK2D CAMK2G CANX CAPZA2 CASC3 CAV1 CCDC125 CCL18 CCR5 CCR8 CD28 CD38 CD3E CD6 CDC16 CDH17 CDK6 CELF4 CENPE CENPK CEP192 CFD CHD4 CHD6 CHGA CHMP6 CHRNA1 CHRNA3 CLCN2 CLDN6 CLEC11A CMTM3 COL3A1 COMMD4 COQ2 COXFA4L3 CRLS1 CSTB CTSG CTTNBP2NL CUEDC1 CUL4B CXCL1 CXCL14 CYBA CYP26C1 CYP7B1 DBN1 DBNDD2 DBP DCAF17 DCX DDX17 DDX25 DDX3Y DDX42 DHX58 DIRAS2 DNA2 DNAJB5 DOCK8 DPYSL2 DSG2 DTX3 DYM EBF1 EDNRA EDNRB EIF4G3 ENO1 ENOX1 EPHA3 EPN2 ERF ERG ERN1 ERP29 FABP7 FAM174A FARSA FASN FBLN5 FBXO5 FEZ1 FEZF2 FGD6 FKBP9 FLT1 FOXA1 FOXD1 FOXF1 FOXN2 FRMD5 GABRA4 GALNT2 GBP2 GCH1 GDF15 GLI3 GLUD1 GPM6B GPNMB GPR107 GPRC5D GSTO1 GTF3C1 GTF3C2 H4C6 HADHA HAPLN2 HAS2 HAVCR2 HDAC6 HDAC9 HDC HIBCH HID1 HLA-C HMBOX1 HMGB4 HNRNPC HOGA1 HOXB6 HOXC11 HPSE HRH2 HS3ST3A1 ICAM2 ID2 ID4 IGF1 IL12B IL17RD IL1B IL33 IL5 IL6ST INSM1 INTS8 IPO7 IQGAP2 IRAK2 IST1 ITM2A ITPK1 JMJD1C KAZALD1 KCNIP4 KCNN2 KCNN4 KHSRP KIF20B KIF26B KISS1 KLF5 KLK9 KMT2C KRT3 KRT8 KTN1 L1CAM LARP7 LCP1 LDLRAP1 LETM2 LFNG LIN37 LPAR3 LRATD2 LSG1 LYRM4 MAF MALL MAN1B1 MAP3K5 MAPRE1 MARCHF1 MATN3 MAZ MBD5 MCM7 MEX3B MINDY1 MMP15 MPC1 MPC2 MPL MPP7 MRPL4 MRTO4 MSI2 MTIF2 MUC4 MX2 MYO15B NADK2 NDUFA10 NEB NEURL3 NFRKB NGEF NKG7 NOB1 NR3C1 NR3C2 NRBP2 NRP1 NUP98 OR51L1 OR5C1 OTULIN P2RX3 PACRG PAK4 PARVB PDE2A PDGFA PDGFB PDLIM5 PDXK PEMT PEX6 PF4V1 PGLYRP2 PHYHIP PIBF1 PIGS PKIA PLA2G2F PLCD1 PLEK PLEKHG2 PLXNB1 PMAIP1 PMM1 PNKD POLD3 POLR3D PPM1K PPP1R13B PPP1R15A PRDM12 PRDM13 PRDX3 PRPS1 PRR14L PRR23E PRSS12 PRSS57 PSEN2 PSENEN PSMB2 PSMD12 PTGDS PTGIS PTH1R PURA PXMP2 RAB29 RAB9A RABAC1 RAF1 RAN RAP2B RBL1 RBPJ RELA RIT1 RNF121 RNF128 RNF182 RNF44 ROCK1 RPL37A RPL4 RPS12 RRP9 RSBN1 RTF1 S100A12 SAA1 SAMHD1 SCARB1 SCG2 SCNN1A SCOC SDHD SEC24D SEMA3D SETBP1 SETD2 SGMS1 SHMT2 SIRT2 SLC10A2 SLC15A2 SLC17A3 SLC18A2 SLC26A4 SLC2A1 SLC6A5 SLC7A2 SLIT1 SLPI SMAD5 SMAD7 SMAP2 SMARCA1 SMC1A SMOX SNX9 SOCS5 SOD1 SOX11 SP8 SPACA1 SPATA32 SPEG SPOCD1 SPR SPTAN1 SPTBN2 SQLE SRPX2 SRSF1 SRSF2 STAT5A STK17B STK26 STXBP5 STXBP6 SULT6B1 SYBU TAS2R41 TBC1D19 TBL1X TBL1Y TBXA2R TCTN1 TEX30 TGFB1 TGIF1 THPO TIGAR TIMM23 TLN1 TMBIM1 TMC4 TMC5 TMCC1 TMCO2 TMED7 TMEM100 TMEM255A TMEM47 TMLHE TMOD4 TNFRSF14 TNFRSF19 TNFRSF1B TNFRSF8 TNFSF8 TNIP2 TOM1 TOP2A TOX3 TP63 TPSD1 TREX1 TRIM3 TRIM38 TRIOBP TSHB TUFT1 UBE2E1 UBE2H UBE3C UBXN1 UBXN10 UCN2 UGGT1 UNC13A UPK2 USP31 USP39 UTP23 UTS2 VEGFD VPS16 VPS26A VPS28 VPS37B WDFY3 WEE1 WFDC1 WWP2 XPOT YBX1 YTHDC1 ZCCHC14 ZDHHC20 ZFYVE26 ZIC1 ZNF175 ZPBP2 ZRANB1
Column: EMS117977-supplement-Supplementary_Data2.xlsx-6235_preselected_GeneSets-Unnamed_253
Caption: run the final BubbleMap analysis, we used a total of 24 selected gene sets (**Supplementary Data 2**)

Genes (447): A2ML1 ABCB4 ABCB9 ABCC11 ACAD11 ACSL3 ACSL4 ADAMTS4 ADH1A ADM AHSG AIF1 AKAP13 AKAP8L AKR1C3 ALDH5A1 ALDOB ALKBH3 ANG ANGPT1 ANO1 ANO2 ANTXR1 AP1G1 ARHGAP5 ARHGEF1 ARID2 ASH1L ASPRV1 ATG9B ATP2B2 ATP5MC1 ATP5MC2 ATP5MJ ATP6V0D1 B3GNT2 BAP1 BASP1 BMP7 BRINP3 C11orf87 C1QTNF8 C1S CACNA1D CACNA2D3 CACNB1 CALCOCO1 CALM2 CAMK2A CAMK2B CARD9 CARTPT CASP1 CASP3 CCL26 CCL3 CD2 CD3E CD40LG CD44 CD53 CD80 CDAN1 CDC14A CDC20 CDH2 CDKAL1 CDKN1B CEBPA CEMIP CEP95 CFAP299 CHCHD5 CHRNB4 CHTF8 CLDN22 CLSTN3 CNOT7 CNTROB COL27A1 COL7A1 COPS5 CORO7 CPNE1 CPXM1 CREB5 CRIPT CRYGS CSE1L CTSH CUX1 CX3CL1 CX3CR1 CYTH3 DACH2 DCPS DENND1A DENND1B DEPDC7 DGKQ DKK4 DLG3 DMP1 DMTN DNAAF3 DNAI1 DOK7 DPYSL3 DTX3L DYNLT3 EBF1 EBLN2 ECI1 EGLN1 EID1 EIF2B4 EMG1 EML1 ENO1 EP300 EPHA5 ERFE ERG ETS2 EXOSC3 F2R FAF1 FAM13B FAM241A FAM91A1 FBXO36 FCN3 FKBP1A FKBP2 FKBP4 FLNA FLT4 FOXA1 FRMD6 FYN FZD1 GABBR1 GABRE GALNT2 GALR1 GAS6 GBP5 GCH1 GCK GIPC1 GLDC GM2A GMFB GNA13 GPAT2 GPATCH2 GPD1L GPLD1 GPR176 GPT2 GRHL3 GRIK2 GRIK5 GRIN1 GTF3C1 GTF3C2 GUCA1A GUCY1B1 GZMK H2BC3 H3-3A HAPLN3 HARS1 HCK HEPACAM HES1 HIVEP3 HLA-DMB HLA-DRB4 HMGA2 HMGB1 HMGN3 HOOK1 HOXB7 HRH3 HS6ST3 HSD17B4 HYAL2 ICAM1 ID2 ID3 IFNA6 IFNA7 IFT27 IFT88 IGFLR1 IKZF1 IL12A IL12B IL17A IL1R1 IL2 ILRUN INCA1 ING1 IRF1 IRF2 IRF4 ITGB1 ITPRIPL1 JAG2 KANK2 KAZALD1 KCNA3 KCNB1 KCNQ4 KLC1 KLF12 KLHL8 KLHL9 KLK2 KRI1 KRTAP2-2 LAMA4 LAMC1 LAT2 LCP1 LETM2 LGSN LIN28A LOC728392 LRPPRC LUM LY75 MAD2L1 MAL MAP3K8 MAP4K4 MAPK12 MAPRE3 MCAM MDK MED13 METAP1D METTL3 MEX3B MFAP3L MFNG MFRP MICALL2 MINDY1 MKRN3 MMD MNDA MRC1 MRPL24 MRPL58 MSX2 MTRFR MTTP MUC20 MYADM MYCBP MYL12B MYO5C MYOC N4BP2L2 NAALADL1 NAPSA NCBP1 NCK1 NCSTN NDFIP1 NDUFA1 NDUFV2 NEDD4L NEK7 NEU1 NFIA NIBAN1 NIPBL NMRK1 NMT1 NOL9 NPSR1 NRG4 NUP153 OAS3 ODC1 ODF1 ONECUT2 OPRM1 OR1K1 OR52B6 OSBPL8 OSM OVOL1 P3H4 PAFAH1B1 PAWR PCNT PDCD1LG2 PDE3A PDE4B PDGFB PDLIM1 PDLIM2 PEX3 PEX5 PFKM PHACTR3 PHF6 PHLPP1 PIGC PIK3R1 PIM1 PLAUR PLEKHA5 PLEKHH3 PLN PMEPA1 PMM2 PNKD POFUT1 PPIA PPP1R13B PPP1R9B PRKCE PRKN PRKRIP1 PRLR PRMT6 PROS1 PSMA3 PSMB8 PSMC5 PSMD14 PSME3 PTCH1 RAB26 RALBP1 RALGDS RASGRP2 RBCK1 RBL2 RBM41 RBMS1 RBMX RGS12 RGS14 RIPK2 RNASE1 RND3 ROBO1 RPUSD4 RSF1 RTP2 S100A13 S100A2 S100A9 S100P SCEL SCN2A SCNM1 SCNN1A SCRN3 SERPINB2 SH3BGRL3 SHROOM3 SIX2 SLC12A4 SLC16A1 SLC17A9 SLC18A2 SLC52A2 SLIT1 SMDT1 SNTB2 SNX27 SON SOX9 SP1 SP100 SP8 SPATC1L SPEG SPHK1 SPRR1B SPRY3 SPTB SRSF1 SRSF5 STAT4 SYNPO TAF2 TAF9 TBC1D17 TENT5B TESC TFDP1 TG TGFA TIMM9 TLR2 TLR3 TLR6 TMEM165 TMEM184A TMEM97 TNF TNFRSF21 TNNI3 TNPO3 TNXB TOLLIP TP53TG5 TP63 TPM1 TRIM25 TRIM5 TSC22D2 TSPAN7 TTC13 TUBG2 UBN1 UBXN1 UNC5CL UTP3 VCL VKORC1 VPS26A VPS37B VSIG2 VWA5A WASHC1 WEE1 WFIKKN1 WNT8A WSB1 XPNPEP2 XRCC1 ZNF282 ZNF511 ZNF780B ZNF821 ZNF827 ZRANB1
Column: EMS117977-supplement-Supplementary_Data2.xlsx-6235_preselected_GeneSets-Unnamed_254
Caption: run the final BubbleMap analysis, we used a total of 24 selected gene sets (**Supplementary Data 2**)

Genes (446): ABAT ACADS ACOXL ACTB ACTC1 ADAM8 ADAMTS6 ADGRG4 AGO1 AGTRAP AHI1 AHNAK AHSG AKR1B1 AKTIP ANGPTL8 ANK2 ANO1 ANXA1 ANXA4 APBA3 AQP8 ARAP1 ARFGAP3 ARFIP1 ARMC5 ARNT2 ARRB1 ASPH ASPN ASS1 ASXL1 ATP5MC3 AVPI1 BAIAP2L1 BCL9L BECN1 BEND4 BIRC5 BOC C1QTNF6 C1orf21 C4BPA CAP1 CASP2 CASP4 CASQ1 CBL CCDC71L CCL17 CCND1 CD24 CD3D CD40LG CD48 CD55 CDC42 CDH1 CDH11 CDK2AP2 CEBPZ CELF4 CFHR1 CHAF1A CHD7 CHRND CHRNE CLCN3 CLEC4C CMA1 CNOT12 CNTD1 COA1 COL19A1 CORIN COX10 COX18 CREB3L2 CREB5 CREBRF CRIPT CSF1 CSF1R CSK CT55 CTCF CTNNB1 CTSH CTSK CTSV CTTNBP2NL CTXN1 CXCR4 CYBC1 DCDC1 DDRGK1 DENND1B DNAH2 DPYSL2 DRC8 DRD2 DTX2 DUOX1 DVL1 E2F3 EDC3 EFEMP1 EGR2 EHD1 ELAVL2 EMC4 ENO1 ENOX1 EPB41L3 ERF ERG F2RL3 FABP1 FADD FAF1 FAM13B FAM174A FBXO36 FCER1A FCHO2 FLT4 FLYWCH1 FMO4 FURIN FUT8 FYN FZD1 FZD5 G3BP2 GABRE GALNT1 GATA6 GNAI3 GNE GNG12 GPC1 GPER1 GPHN GPR132 GPR135 GPS1 GRB10 GRHL3 GRID2 GSTO1 H2BC9 H3C3 HAPLN4 HBA1 HDAC3 HDAC4 HK3 HLA-C HLA-DRB3 HMGA1 HMGA2 HMGB1 HNRNPH3 HOMER2 HR HRG HS3ST4 HS6ST3 HSD17B10 ID1 ID2 ID3 ID4 IDH3A IFNA10 IFNL3 IGF1 IGF2BP3 IL22RA2 IL27RA IL4R INPP5F IRF7 ITGA1 ITPRIP IZUMO1R JAK3 KAT8 KBTBD12 KCNK2 KCNN2 KHNYN KIF17 KLF3 KLHL35 KLHL41 KLK8 KRTAP1-1 KRTAP19-1 LDB3 LEPROT LIF LIPG LMO2 LRP8 LRRFIP2 LSP1 MAF MAGEA11 MAT2A MCL1 MCOLN2 MEF2D MEIS2 MFAP5 MGAT2 MGST1 MLYCD MMRN2 MMUT MOB3B MRPL18 MRPL44 MT-ND4 MTDH MYB MYH9 MYL2 MYRF MYT1 NCDN NFATC1 NFIB NFIC NIPBL NKAIN1 NLRP1 NLRP6 NME4 NODAL NPM2 NR2C2AP NR3C1 NSMF NTRK2 NUCLEOLIN NUPR1 OCLN ODAD1 ODAM ODF1 OR1C1 OR2A5 OR52E2 OR56B4 OSR1 P2RX7 P3H1 PAFAH1B2 PANK3 PCDH8 PCSK1 PDE3B PDGFC PEX3 PHB1 PHF6 PIGP PIGV PIK3C2A PKM PLAAT4 PLAC1 PLAU PLCG2 PLD5 PLD6 PLPP3 PLPP4 PMAIP1 PODXL POU3F4 PPM1B PPP1R12A PPP4C PRDM1 PRDM10 PRDM13 PRDM14 PRELID1 PRODH PRR16 PRRC2C PRRX1 PRSS50 PSAP PSMB5 PSMD3 PSMD7 PSMF1 PTGDS PTGIS PTGR3 PTPN22 PTPN4 PUM1 PXDN RAB11FIP2 RAB44 RAC3 RAD51C RALY RARB RBBP4 RBMS1 RBMXL1 RBPMS RCAN1 RCN1 RDH14 REEP6 RESF1 REXO2 RFC5 RGS14 RGS19 RHBDF1 RMC1 RNASE6 RNF128 RNF44 ROBO2 RORB RPL10A RPL17 RPL27 RPS15A RPS27L RSKR RTN4RL2 RYBP SAMTOR SAR1B SAV1 SCG2 SCHIP1 SCN10A SCN1B SCNN1A SCRN1 SDF2 SEC14L1 SEMA4C SERINC1 SERPINA3 SERPINE2 SERPING1 SETD2 SFRP2 SFTPD SH2D6 SH3BP1 SIRT3 SKAP1 SLC18A2 SLC25A10 SLC25A3 SLC2A12 SLC35E4 SLC52A3 SNF8 SNW1 SOCS2 SP1 SP110 SP6 SPAST SPOPL SPPL2C SPTBN5 SRSF7 ST3GAL4 ST3GAL5 STEAP4 STRADB SULF1 SV2B SYK SYN1 SYT2 TAS2R40 TCIM TESC THBD THEMIS THY1 TICAM1 TIMP4 TMED2 TMEM140 TMEM216 TMEM25 TMEM63A TMEM9B TMSB15A TNFRSF1B TNNT1 TNXB TOR4A TP53AIP1 TP63 TPBG TPI1 TRIM37 TROAP TRPC5 TSLP TSSK3 TTC9 TUBE1 TWF1 TXNL1 TYMS UBE2D1 UBE2G1 UQCC3 VBP1 VGF VIP VPS13A VPS35 VPS37A VWF WDFY3 WHAMM WIPF1 WSB2 WT1 XCL1 XPO1 XYLT1 YIPF7 ZFP41 ZNF394 ZRANB1 ZXDC
Column: EMS117977-supplement-Supplementary_Data2.xlsx-6235_preselected_GeneSets-Unnamed_255
Caption: run the final BubbleMap analysis, we used a total of 24 selected gene sets (**Supplementary Data 2**)

Genes (440): AASDHPPT ABCB5 ABCC4 ABHD10 ABI1 ABL1 ACAA2 ACOX2 ACVR2B ADAM19 ADAM9 ADAMTS9 ADGRB3 ADI1 AFF3 AFG1L AGA AHSA1 AHSG AIF1 AKAP9 ALDH18A1 ANAPC11 ANXA1 ANXA2 AP2B1 APLP1 AQP3 ARL13B ASAP1 ATP5F1D ATP5IF1 ATP5MC3 ATP6V0B ATP6V0E1 ATP6V1A ATRNL1 BABAM2 BAIAP2L2 BBS7 BCL7A BEND4 BICRAL BIRC2 BORCS6 BPIFB1 BTF3L4 C11orf42 C1QA C1orf21 C2CD2L C9orf152 CALHM1 CAP1 CASP4 CASP7 CBFA2T3 CCDC14 CCND3 CD40LG CD79B CDC42EP2 CDIN1 CDK5 CDK5R2 CEBPB CELF6 CEP95 CFAP251 CFHR1 CGRRF1 CHD1 CHD2 CHD9 CHMP2A CHRNA7 CILK1 CKAP2 CLOCK CNIH4 CNNM1 CNP CNTN2 COL18A1 COL4A2 COL5A3 CORO1C COX10 CREB5 CREG1 CRTAM CRTC3 CSN2 CSN3 CSRP2 CSTA CTCF CTPS1 CTSL CTSO CTTNBP2NL CUEDC1 CWC27 CXADR CXCL13 CXCL16 CYB5D2 CYP11A1 CYP2A13 CYP7A1 DBI DDX6 DEFB105B DIABLO DIPK2B DLG5 DMBT1 DMXL2 DNAJA3 DNAJB4 DNASE2B DPH1 DPYSL5 DTX1 DUSP1 DUSP2 E2F1 EFEMP1 EHD3 ELMO1 ERRFI1 ESRRG EXOSC3 EYA4 F2RL1 FAF1 FAM120C FAM13A FAM174B FAM199X FAM20A FAM91A1 FASLG FBXL18 FGF1 FILIP1 FLNA FMNL2 FNTA GALNT7 GATA6 GBP1 GCLM GHR GLYAT GNG2 GPR21 GRIA1 GRID2 GSPT1 GSTM4 GTF3C1 GUCA1C H2AZ2 H3C10 HAPSTR1 HAUS5 HBZ HCCS HDAC4 HES1 HGFAC HMGB1 HOXB3 HSDL2 HSH2D HSPA4 HSPG2 HYAL2 ID1 ID2 ID3 ID4 IDH3G IER5 IFI44L IFIT3 IFNB1 IFNL1 IGFBP4 IGFBP5 IGSF21 IL1RAP IL3RA IL6 IRAK2 IRF1 IRF5 ISL1 ISLR ITGA5 ITIH2 ITPKB KAT2A KCNAB3 KCNN2 KDM2B KIR2DS1 KIRREL1 KLHL14 KLK6 KLRD1 LAMC2 LARP4 LDHD LGALS3BP LGSN LHFPL2 LONRF3 LTB4R2 MAF MAML1 MAP3K2 MAPKAPK3 MBOAT2 MCUR1 MED16 MEOX2 MEX3B MGMT MLH1 MND1 MRPL30 MRPS18A MRPS9 MT1F MTHFD1L MTHFS MYL11 MYL12A MYLK NABP1 NANS NAT8 NCDN NEUROG2 NF1 NFIB NFS1 NPAS2 NPIPB15 NPLOC4 NPTX2 NUDT9 NXT1 ODAD2 OLR1 OPRK1 OR1A2 OR2A5 OR2A7 OS9 OSTF1 P3H2 PAK1 PAK3 PALLD PANK1 PAX6 PCDHA10 PCDHB5 PCNT PDE1A PDE1B PDE6A PDGFD PDLIM2 PELI2 PFKM PFN2 PHB1 PIAS1 PIK3C3 PIM3 PITPNA PKIB PKIG PKP1 PLA2G5 PLAGL2 PLCE1 PLEK2 PLOD2 PLXNB3 PMPCA PMS1 POLR2A POU4F1 PPP1R13B PPP1R16B PPP1R9B PRKCD PRKCE PRL PROS1 PRSS2 PRSS8 PSAP PSEN1 PSMB3 PSMC5 PSMD3 PSMD8 PSMG1 PTK2B PTMA PTPN12 RAB3IP RAC2 REXO2 RFC2 RHOA RIPK3 RNASE6 RNF122 RNF128 RNF145 RNF182 RNF44 ROCK1 RPL6 RPS27A RSPH4A RTN4RL2 RTP1 SAMTOR SCEL SCO1 SEL1L SENP1 SERINC3 SERTAD2 SEZ6L2 SH3BP1 SHISA8 SIRT5 SKAP1 SLC12A1 SLC19A1 SLC27A4 SLC31A2 SLC35B3 SLC35F1 SLC6A1 SLC9A1 SMAD1 SMOC1 SMPDL3B SOD2 SOX4 SP140 SP6 SPATA32 SPIB SQSTM1 SRP19 STAMBP STAP1 STAT5A STEAP1 STK11 STX16 SULF1 SULF2 SYBU TANK TAP1 TBL1Y TEAD1 TEF TEK TERF2 TF TGFBR2 THAP3 TLCD2 TM7SF2 TMC1 TMC7 TMCC2 TMED2 TMEM135 TMEM201 TMEM39B TNFAIP3 TNFSF11 TNFSF13 TNIP2 TPM1 TPX2 TRA2A TRAP1 TRAPPC1 TRIM3 TRIP4 TRIT1 TRPM2 TSPAN32 TTLL4 TUBB6 TXNDC9 UBA52 UBASH3B UBE4B UBR5 UGCG ULBP3 UPK2 UQCRC1 USP9X UTP18 VAV3 VKORC1 VPS16 WBP1L WBP2 WDFY3 WDR55 WNT3A YBX1 YOD1 YWHAE YWHAG ZER1 ZFYVE16 ZNF184 ZNF2 ZNF512B ZP1 ZRANB1
Column: EMS117977-supplement-Supplementary_Data2.xlsx-6235_preselected_GeneSets-Unnamed_256
Caption: run the final BubbleMap analysis, we used a total of 24 selected gene sets (**Supplementary Data 2**)

Genes (427): ABCC10 ABCC4 ABCC8 ABLIM3 ACADSB ACADVL ACKR3 ACOD1 ACOX1 ACOX3 ACTA2 ACTR10 ADGRD1 ADGRE1 ADH6 ADH7 AGMO AIM2 ALDH3A1 AMPD2 ANAPC10 ANKRD13B ANKRD55 ANO9 ANXA7 APPL1 ARHGAP11A ARHGEF39 ARHGEF5 ARID2 ATP5MF ATP6V0C ATP8A1 B2M B3GALT5 B3GAT3 BABAM2 BAHD1 BAZ1A BID BIN1 BMPR1A BTRC C1S C1orf21 CA9 CACNA1I CALCRL CALHM2 CASP8 CASP8AP2 CASQ2 CATSPER1 CCKBR CCL21 CCL28 CCSER2 CD101 CD109 CD180 CD36 CD63 CDCA7 CDK2AP2 CELF3 CELF4 CEP120 CFB CHD1 CHD4 CHMP4A CHRM1 CIAO2B CLCN5 CLEC10A CLEC4M CNNM4 COL1A2 CORT CPEB4 CPM CRACR2B CREB5 CRH CRHBP CRIM1 CRYZ CTC1 CTSK CTSL CTSO CTSS CXCL5 CYBB CYP26A1 CYP26B1 CYP3A5 DALRD3 DCTN3 DDR1 DEFB108B DGUOK DHRS1 DLG2 DLX1 DMXL2 DNASE1L3 DOCK4 DR1 DRD1 DSC1 DSG3 DSTN DTX2 DUSP14 DUSP3 DUSP5 ECT2 EDA EDEM3 EDN1 EFNA5 EGR1 EIF4EBP1 EMG1 ENO1 EPCAM EPM2A EPS8L2 ERCC1 ERF ERG EYA4 F3 FABP6 FAM117B FAM170A FCER2 FCGR2A FERMT1 FGF12 FGGY FKBP3 FXN FYN GALNT2 GBP2 GCC2 GGCT GNG2 GPD1 GPRIN3 GPS1 GREB1 GRM2 GSS GTF3C4 HAPLN3 HDAC9 HIC1 HIF3A HLA-DQA1 HLA-DRB4 HMGN4 HPS1 HPX HS3ST4 HSPA5 HTATSF1 HYCC2 ICAM2 ID2 ID3 IFIT1 IFNA21 IFNA4 IFNK IGFBP2 IGFBP4 IL1R1 IL25 IL6 IMPG1 ISL1 ITGA9 ITGB1 ITIH2 KCNN2 KCNN3 KCNQ1 KIF13A KIF24 KIFC3 KLF10 KMO KRT13 KRT19 LAMA3 LANCL2 LAX1 LEMD1 LIG3 LILRB1 LMAN1 LOXL1 LPXN LRP1B LRR1 LRRC8D LRRCC1 MAGEA9 MAGT1 MAP3K6 MAPKAPK3 MAPRE2 MCC MCM6 MED24 MEFV MEX3D MFHAS1 MMAA MMP10 MMP20 MRPS27 MTA1 MTF1 MYCT1 MYL12A MYL12B MYL6B NCAPH NCOA3 NDC80 NDUFB7 NDUFV3 NEFL NEXN NFATC4 NINJ1 NLRC4 NOSIP NOX3 NPAS2 NPM3 NPTX1 NR3C1 NR4A3 NT5E NUP155 NXT2 OR10H3 OR2F1 OR51T1 OSBPL1A OSR1 P2RX3 P2RY4 PABPC5 PADI1 PAM PBXIP1 PCDHA11 PCDHB4 PDE6G PDP2 PECAM1 PENK PF4 PGM2L1 PGPEP1 PHLPP1 PKIA PLBD1 PLPP3 PML PMPCA PNOC POFUT1 POLQ POLR2F POU5F1 PPIC PPP1R15A PRDM10 PRKAR2A PRKAR2B PRKCD PRKCE PRKG1 PRMT2IP PRPH PSAT1 PSMA2 PSMD1 PTBP2 PTMA PTP4A3 PYDC1 R3HCC1L RAB1A RAB7A RAC2 RAD51 RAPGEF5 RBPMS2 REG1A RFC3 RGCC RGMA RGN RGS1 RHOG RIBC1 RNASE10 RNF167 RPL12 RPN1 RPS6KA1 RTL3 RTN4RL2 RUFY1 RXRA RYBP S100A1 SAFB SAMSN1 SCML1 SELENOW SERPINF1 SFRP4 SH3BGRL SH3BGRL2 SIL1 SLA SLC12A9 SLC24A2 SLC25A33 SLC25A38 SLC28A1 SLC28A3 SLC2A4 SLC34A2 SLC35B1 SLC4A8 SLC6A5 SLC6A8 SLC7A11 SLCO1A2 SLFN5 SMAP2 SMPD3 SNRPB2 SNX10 SNX3 SOS2 SP4 SP6 SP7 SP8 SPACA9 SPRED1 SPRR1B SPRY4 SPTAN1 SRP54 ST6GALNAC4 STK25 STX12 STX1A SUV39H1 SYT10 SYT8 SZT2 TAF8 TAMALIN TCIRG1 TEAD4 TERF2IP TEX101 TFDP2 TIMP1 TM2D1 TMC1 TMEM196 TMTC4 TNC TNFAIP3 TNFRSF19 TNFRSF21 TNFSF10 TNFSF4 TNXB TRAK2 TRIB1 TRIP11 TRIP13 TSPAN2 TSPOAP1 TSR1 TWIST1 TXNRD1 UBAP1 UBE2E3 UBE2K UCN3 UFSP2 UNC13B UNC13D UQCRH UTP18 VPS18 VPS37B WDFY1 WHR1 WLS WNT2 WWC1 YTHDC1 YWHAG ZC3H11D ZC3H12A ZFP36L1 ZNF296 ZNF668 ZNF683 ZNF827
Column: EMS117977-supplement-Supplementary_Data2.xlsx-6235_preselected_GeneSets-Unnamed_257
Caption: run the final BubbleMap analysis, we used a total of 24 selected gene sets (**Supplementary Data 2**)

Genes (421): ABCA3 ABCB11 ABCF3 ABCG2 ABI3BP ACTB ACTC1 ACTG1 ADAM18 ADAP2 AEBP2 AGTR2 AKIRIN2 AKR1B1 ALMS1 ALOX5AP AMHR2 ANKRD27 ANKRD55 ANO6 ANP32B ANTXR2 AP2S1 APLN APOO AQP4 ARF6 ARNT2 ARPC2 ASB13 ATAD3A ATN1 ATP11A ATP13A2 ATP2B4 ATP2C1 ATP5MK ATP6V0E1 ATP8A2 B3GALT2 BATF2 BCL2L2 BEND4 BIRC3 BLK BPNT1 C19orf33 C19orf47 C1orf35 CACNG8 CADM2 CBR3 CCKBR CCL3 CD276 CD300A CD38 CD3D CD4 CD40LG CD81 CD86 CD8A CDAN1 CDC37L1 CDH11 CDIP1 CDKN1A CDX1 CELF3 CENPF CENPU CEP120 CFTR CHGA CLEC4D CNN3 CNTNAP1 COA1 COL14A1 COL4A1 COL4A6 COLEC12 COLGALT1 COX7A2 CPA3 CPLANE2 CPNE3 CREB5 CRK CRMP1 CTCF CTSS CUX1 CWC15 CXCL14 CXCL16 CXCL5 CYP27B1 CYP2J2 CYP4F3 DAD1 DCAF1 DCHS2 DCXR DDHD1 DDIT4 DDX60 DEFB106B DMXL1 DNAJC3 DNASE2 DOCK4 DPYSL2 DPYSL3 DSC2 EBF1 ECH1 EEA1 EGLN3 EIF3F EIF4E EIF4G2 ELOC ELOVL2 ELOVL7 EMX2 ENKD1 EPHA7 EXT1 FAS FBN1 FDX1 FEM1B FGD1 FGL2 FIBP FIGN FLT1 FN1 FOXH1 FOXJ2 FOXP2 FRAS1 FRY FSCN1 FTSJ3 FZD6 GALNT1 GJA1 GLS GPNMB GPRIN3 GRB7 GRHL3 GRSF1 GTPBP2 GTSE1 HAVCR2 HEXIM1 HIPK3 HMGB1 HOXB1 HSPA8 IBTK ID2 IDO1 IFI30 IFNA16 IFRD1 IFT172 IGF2 IGFBP5 IL13RA1 IL17F IL17RC IL9R IMPG2 INSM1 IP6K1 IRF4 JOSD1 KCND2 KCNK1 KIF2C KITLG KLHL17 LACC1 LAG3 LAMC2 LAMP2 LCK LCLAT1 LEPROT LILRB1 LIPT2 LPCAT3 LPCAT4 LSR LTO1 LUZP1 MALL MAN2A1 MAN2A2 MAP4K5 MAPK14 MARCHF6 MB MCHR1 MFAP3L MFN1 MGAT4A MKRN1 MMP11 MMP23B MN1 MPHOSPH10 MRPS7 MRRF MTERF1 MTHFD2 MYLK MYO18A NADK NBL1 NCALD NCDN NCOA2 NCSTN NDFIP2 NDNF NDP NDST4 NDUFA13 NETO2 NFATC1 NFATC4 NFXL1 NINJ1 NIPBL NKG7 NMRK1 NMUR2 NOS1 NOTUM NR1D1 NR2E3 NRIP1 NRM NRP2 NT5C3B NTSR1 NXPH1 OCLN ODF2 OR10A4 OR2B6 OR51A4 OSR1 P4HB PAK5 PAN2 PAPLN PARVG PC PCDHA12 PDC PDE2A PDE7B PDE9A PDHA1 PERP PF4V1 PGLYRP2 PHOSPHO2 PI4K2A PIP5K1A PLAC8 PLAG1 PLCL2 PLD2 PLEK PLP2 PLSCR1 PMP22 PMPCA PNP POLL POLR3F POU2F1 POU3F1 POU4F2 PPM1E PPP1R12B PRAG1 PREB PRF1 PRKAA2 PRKCI PROM2 PRR14L PRR16 PRRG4 PSMD11 PTH PTK2B QSOX1 RAB38 RAB3B RAD51B RASA1 RBFOX1 RFC4 RHOC RHOF RNF128 RNF182 RNF44 ROM1 RPH3AL RPL31 RPL8 RPS18 RPS23 RPS6KA2 RRAGC RTN1 S100A14 S1PR1 SACS SAPCD1 SCAMP5 SCN8A SERPINE1 SETD2 SFSWAP SH3PXD2A SHB SHKBP1 SHLD1 SIAE SIRT1 SLC10A2 SLC18A2 SLC24A5 SLC26A11 SLC26A4 SLC26A7 SLC2A6 SLC30A4 SLC38A2 SLC39A6 SLC39A7 SLIT2 SMAD5 SMG7 SOCS3 SP3 SP8 SPAG9 SPINK7 SPN SPRY4 SRSF3 ST13 STAT1 STK17B STMN1 SULF1 SYBU SYNPO SYT7 TAP2 TBC1D4 TBK1 TCEAL9 TDRD12 TEK TEX2 TFAP2A TGFBR1 TGIF1 THBS1 TIMP3 TMEM217 TMEM238 TMEM248 TMEM35A TMEM8B TNFRSF17 TNPO1 TNRC6A TNXB TOM1L2 TRA2A TRAF2 TRAM1L1 TSC22D1 TTLL7 UBAP1 UBE2N UQCRC1 UTRN VAV2 VCAM1 VDAC1 VDR VEZT VNN2 WBP4 WDFY3 WFDC1 WWOX XBP1 YBX3 YTHDC2 ZBED2 ZC3H15 ZDHHC3 ZEB2 ZNF827
Column: EMS117977-supplement-Supplementary_Data2.xlsx-6235_preselected_GeneSets-Unnamed_258
Caption: run the final BubbleMap analysis, we used a total of 24 selected gene sets (**Supplementary Data 2**)

Genes (415): ABT1 ACE2 ACKR3 ACSL5 ACSM5 ACVR1 ADORA1 AJUBA AKIRIN2 ALDH1A1 ALDH1A2 ALDH5A1 ALDH6A1 ALDOC ALX1 ANKS6 ANO6 ANXA8 ANXA9 AOC2 AP4E1 APCDD1 APLP2 APOBR APOC4 ARF6 ARFGEF1 ARFRP1 ARIH2 ARL11 ARL4D ASS1 ATP6V0A2 ATP7A AURKA B3GALT2 BANK1 BATF3 BCL10 BCL11B BHLHA15 BKGD BPNT2 BPY2C BRAT1 BUD31 C11orf87 C1orf116 C1orf21 C2CD2L CABP1 CAPN1 CARD11 CAV2 CCAR1 CCDC102B CCDC28B CCNF CD53 CD72 CDC42 CDC42SE1 CDKN1A CDON CELF3 CENPW CES1 CFD CFH CLDN8 CLEC16A COL4A5 CORO1A COX4I2 CP CPA6 CREB1 CTHRC1 CTSV CUEDC1 CXCL14 CXCL2 CYP1B1 DAP DAPK1 DAPK2 DAPK3 DBH DCBLD1 DCX DDX49 DEFB110 DGKD DHRS7B DLAT DLL1 DLL4 DLST DLX6 DMD DNAAF1 DOCK5 DPP3 DPYSL2 DPYSL3 DSP DYM EBF1 EBP EEF1AKMT3 EHD1 EIF2AK4 EIF3M EIF5 EMC4 ENPP4 EPG5 EPS8 ERCC1 ESPL1 ETS1 EVA1C EVI5L F12 F2 F2RL1 FAM32A FBN2 FBXO5 FCHO2 FDPS FETUB FEZ2 FEZF2 FMNL3 FN1 FOSL2 FOXRED1 FRMPD1 FRY FUBP1 GABRG2 GALNT3 GCGR GHITM GLCE GLRB GNB2 GPC4 GPER1 GPR119 GPR31 GPR34 GPS1 GRAMD2B GSTA2 HAND2 HDDC3 HHAT HLA-DMB HNRNPU HOXB4 HPCA HSPA4 HSPA8 IER5 IFNA16 IFNA17 IFNL2 IGF2R IGFBP3 IGL IGSF21 INHBA INSIG2 ITGA5 JAK2 JCAD JOSD1 KCND2 KCNH6 KCNK17 KERA KISS1R KLF6 LAG3 LAMC1 LAMP3 LFNG LGI2 LIPG LMOD1 LONRF3 LPCAT4 LSM12 LTA MAD1L1 MAF MBNL3 MDFIC MED13 METAP1D MEX3B MFAP5 MFHAS1 MICAL2 MICU1 MPO MRPL34 MSN MTOR MX2 MYC MYL11 MYLK MYLK3 NAALADL2 NAMPT NCOA3 NDNF NDP NDST2 NDUFA11 NDUFA9 NDUFV2 NELFE NF1 NFAT5 NFIB NHSL3 NIPBL NLRC5 NME1 NPHP1 NPNT NPPA NPR2 NUP155 NUSAP1 NXPH1 OCLN OGN OLR1 OR1J4 OR51A2 ORAI3 OSBP2 P2RX4 P4HA1 PARK7 PCBD2 PCDHA13 PCDHB2 PCDHB7 PCNX3 PCYT1B PDCD4 PDE1B PDGFA PDGFD PEX11A PEX11G PEX12 PGF PHF6 PIK3C2G PIK3IP1 PIK3R1 PIK3R2 PITX2 PLA2G2F PLK2 PLK3 PLPP1 POU3F2 PPARGC1B PPCS PPM1A PPP1CA PPP1CC PPP1R12A PPP1R13B PPP1R15A PPP1R9B PPP2R2A PPT1 PRCP PRIM2 PRKCB PRKCD PRKCG PROS1 PRSS27 PSD3 PSEN1 PSMB5 PSME2 PTMA PVALEF PYY QKI QPCT RAB11FIP5 RAB14 RAB33A RAD1 RAD54B RAF1 RAP1GAP RASA4 RBMS2 RFC5 RFX2 RHAG RHEB RNF111 RNF144B RNF40 RNH1 RPL13A RPL27A RPP38 RPS4Y1 RPS6KA2 RPS6KA3 RTEL1 RTP1 RUNX1 SAA1 SAMD14 SASH1 SAV1 SCOC SCRN1 SENP1 SETD2 SF3B3 SFTPA2 SH2B3 SHANK3 SHKBP1 SIDT1 SIT1 SLC16A3 SLC17A7 SLC22A9 SLC23A1 SLC26A2 SLC35E2B SLC46A3 SLC7A7 SMAD3 SNRPB SNX17 SOCS3 SOX2 SPACA6 SRSF1 SSBP1 STAT2 STC2 STMN1 STOML2 SULF1 SYNGR1 TACC1 TAMALIN TAPT1 TBCC TCAF1 TCEA2 TEX2 TGFB1 TGIF1 THBS1 THOC1 TIMP2 TIPE3 TIRAP TLR4 TM9SF3 TMC3 TMEFF2 TMEM229B TNFAIP6 TNFRSF1A TNFRSF4 TNFSF10 TOMM20L TP53BP1 TRAPPC1 TREM1 TRPC4AP TRPC6 TSC22D2 TSHB TSPAN2 TTC7A TTYH2 TUBA1A TUBB3 TUFM UBC UBE2A UBE2L6 UBE2O USO1 USP32 VEGFB VPS37B WAS WFDC6 XPNPEP1 YOD1 ZNF148
Column: EMS117977-supplement-Supplementary_Data2.xlsx-6235_preselected_GeneSets-Unnamed_259
Caption: run the final BubbleMap analysis, we used a total of 24 selected gene sets (**Supplementary Data 2**)

Genes (412): ABCC8 ABHD14A ABI2 ABR ACACB ACKR3 ACOX1 ACSF2 ADAM15 ADAM9 AIFM1 AKR1D1 ALMS1 ANGPT4 ANKRD12 ANKRD46 ANP32A ANXA11 ANXA13 ANXA3 AP4M1 APOB APOLD1 AQP7 AQP9 ARFIP1 ARHGAP31 ARHGAP33 ARHGDIB ARHGEF10 ARL2 ARL6IP1 ARMC8 ARPC2 ARRDC3 ASF1A ASPNAT ATP2A2 ATP2C2 ATP5IF1 ATP5MC2 ATP6V0E2 B3GALT2 B4GALT2 B4GALT6 BAX BCL2 BEGAIN BEND4 BIRC3 BLCAP BOLL BSG BTG4 BTK BUB1 C11orf96 C3AR1 CAMK2A CAMSAP3 CASP9 CAV2 CCDC85B CCDC88A CCK CCKBR CCND1 CCND2 CCR2 CCR3 CCR8 CCT8 CD55 CDC6 CEBPG CELF4 CELSR1 CELSR3 CEP85L CFTR CGAS CHD6 CIMIP2B CIZ1 CKAP5 CLCF1 CLCN7 CLDND2 CNP CNTROB CORO1A CPLANE2 CPTP CREG1 CRYZL1 CSF3 CSNK1G2 CTSW CTTNBP2NL CUL3 CUX1 CXCL5 CXCL9 CYC1 CYP4F11 DENND2C DICER1 DMRT3 DOCK4 DPEP2 DPYSL2 DPYSL3 DSC1 DTX2 DYNC1H1 EBF1 EHD1 EIF4E2 EIF5B ELAVL2 ELN ELOB EPCAM EPS15 ERH ESPN ETFA ETS2 FAM107B FASLG FASN FBP1 FBXL22 FBXW2 FERRY3 FLOT2 FOXN3 FZD5 GABRR1 GADD45GIP1 GET1 GJC1 GNL3L GPN2 GPR119 GSTO1 GSTP1 H3C14 H4C8 HACL1 HADHB HAO2 HAS2 HEMK1 HIGD2A HMCN2 HMMR HNMT HS3ST2 HSD17B6 HSPA9 HYCC2 ICAM1 ID1 ID4 IER3IP1 IFNA13 IFNA5 IL12RB1 IL1R1 IL23R INA INO80D INPP1 INPP5F IRX6 ISL1 ITGAE ITPR3 JAM2 KCNN3 KCTD12 KDM3B KDM6A KIF14 KIF2A KLHL18 KLRD1 KNDC1 KRABD4 LAIR1 LAMA5 LARP4B LIMK1 LITAF LPIN1 LRMDA LRP8 LRRC49 LSM6 LTBP1 LUC7L LUM MAG MBOAT2 MECOM METTL15 MEX3B MIS12 MMP23B MRPS2 MTRFR MTUS1 MYL3 NAGK NANOS1 NCAPG NCDN NDUFA2 NDUFA9 NDUFC1 NEDD4L NFATC3 NFIA NFKB1 NFRKB NGFR NIN NIPBL NMNAT1 NNMT NOB1 NOTUM NPC1L1 NR1D2 NRGN NUCB2 NUCLEOLIN NUP153 OASL OMD OR2T2 OSBPL3 OSGIN1 OSMR OTP OXT PAK1 PARL PAX3 PAX6 PCSK6 PDCD10 PDE3B PDGFA PHF10 PHKA2 PIK3IP1 PIWIL4 PLCB1 PLGRKT PLPP2 PLPP3 PLXNB2 PNMT PODXL2 POLR2D PPARG PPID PPP1R13B PPP1R14C PRDM1 PRDM10 PRKACA PRKCD PRKCQ PRP4K PRSS27 PRSS35 PSMC3IP PSMD10 PSMD7 PTPN12 PTPN6 PURA RAB6C RAB7B RAF1 RALGDS RANBP3 RDH10 REL RELB RGCC RGS1 RGS13 RHBDL1 RND3 RNF121 RNF128 RNF182 RNF19B RO60 ROBO1 RORA RPA1 RPL7 RPL7A RPS11 RPS19 RRAS RXRA S1PR3 SARAF SCIN SCN4B SCN5A SCOC SCRIB SDC2 SEC23A SEC24B SFMBT2 SFN SH2D1A SKAP1 SLA2 SLC10A2 SLC12A4 SLC12A6 SLC17A7 SLC1A2 SLC23A2 SLC26A9 SLC27A2 SLC27A4 SLC35H1 SLC38A12 SLC39A2 SLC39A6 SLC48A1 SLC5A7 SLIT2 SMAP2 SMC4 SMYD2 SNAPIN SNTA1 SP100 SP6 SP8 SPRY2 SSPN STX16 SUN2 TAB3 TAP1 TBK1 TBL1XR1 TCEAL1 TCF19 TCF3 TFB2M TGFB2 THADA TIAM2 TICAM1 TIMP2 TIRAP TLR9 TMED7 TMEM106C TMEM125 TMEM151A TMX1 TNFRSF25 TNFSF10 TNIP2 TOX2 TPD52L1 TPH1 TPM1 TPPP TRIM32 TRIM45 TRIM72 TRPC1 TRPM8 TSC1 TSC22D4 TSPAN17 TSPYL4 TUBB TUBB2B TUT7 TXNDC17 UGCG USF1 UTP18 UTP25 VCL VDAC1 VEGFA WARS1 WASHC1 WFDC1 WNT2B ZBTB1 ZBTB17 ZNF574 ZNF608 ZNF706
Column: EMS117977-supplement-Supplementary_Data2.xlsx-6235_preselected_GeneSets-Unnamed_260
Caption: run the final BubbleMap analysis, we used a total of 24 selected gene sets (**Supplementary Data 2**)

Genes (400): ABCA7 ABL1 ABRAXAS2 ACTN4 ADAM8 ADAMTS4 ADGRV1 ADORA2B AGR2 AHI1 AMFR ANK3 ANKRD1 ANO2 ANXA2 ARCN1 ARHGEF10L ARHGEF38 ARHGEF5 ARRB1 ASAH1 ASCL1 ATAD5 ATIC ATN1 ATP13A2 ATP1B1 ATP2B1 ATP8A1 BANF1 BAX BAZ2B BCL10 BEND4 BIN3 BIRC3 BIRC5 BLNK BMI1 BMP4 BMP8A BOLA1 BTG2 BTN2A1 C4A C5orf24 CA5B CADPS CAMK2A CASP1 CBL CCDC88A CCDC88B CCL26 CCL28 CCM2L CD44 CD83 CD84 CD86 CD93 CDC42 CDC6 CDH19 CDKN1B CEBPB CELF4 CELSR2 CENPM CEP19 CERS2 CFLAR CHL1 CKB CLEC1B CLEC7A CLINT1 CNIH2 CNNM2 COA3 COL17A1 COL7A1 COMMD6 COX8A CREB5 CRIPT CSF3 CSRP3 CTSH CTSZ CTTN CUX1 CXCL8 CYP19A1 CYP24A1 CYP26B1 CYP4F3 CYSLTR2 DAB2 DACH2 DCTN2 DDOST DECR1 DHODH DHRS4L2 DIPK2B DIS3 DMD DNAJB5 DNTTIP2 DPP10 DPYSL2 DSG1 DTX2 DYNLRB1 E2F3 EBF1 EBP EIF2B3 EIF4A2 EIF4G2 EIPR1 ELOVL3 ENPP1 ENPP2 ENPP6 EPHB2 EPHB3 ERH ESS2 F13A1 F2 FAM114A1 FAM13B FEN1 FERMT3 FGF2 FGG FIGN FKBP7 FMO4 FOXJ1 FUT2 GALK2 GAN GCNT3 GEN1 GGT5 GJA1 GLG1 GNPTG GPR176 GRAP2 GTPBP1 GTSF1 GULP1 GZMM H3C10 HCLS1 HCN1 HECW2 HHEX HIC2 HK2 HLA-DRB1 HMOX2 HOMER3 HSPA13 HSPA4 HSPA8 IFNA4 IFNW1 IFT140 IGF1 IGF1R IGF2BP3 IL11 IL1R1 IL21R IL6ST IRF3 ISL1 ITK IZUMO1 JAK3 JAZF1 JUP KCNA6 KCNAB2 KCNC1 KCNC3 KCNE3 KCNJ13 KCNK2 KCNMB2 KCNN3 KCNN4 KIAA1549L KIF13A KLK3 KPNA4 LAG3 LAMA2 LARGE1 LDHA LIPG LMBRD1 LRRC57 LUC7L2 LUC7L3 LURAP1L MAOA MAP1A MAPRE1 MATCAP2 MAVS MAX MB MED26 MEF2C MEX3D MFNG MICALL2 MKRN2 MLLT11 MPO MPZL2 MRPL12 MRPL39 MRTFB MTHFD1 MVB12B MX2 MXRA8 MYCBP MYLK4 MYOM2 NAPSA NAV2 NCAN NCAPD2 NDRG4 NDUFV2 NEDD4 NFE2L1 NFIB NIPBL NKX3-1 NME3 NMT1 NR2C2 NRP1 NRXN2 NRXN3 NSUN5 NTN1 NUAK1 NUCB2 NUDT16 NUP155 NUP85 ODAM OPRM1 OR2M4 OR2T5 OR4N2 PCBP2 PCDHB10 PCNX1 PDGFB PDZK1IP1 PIK3CG PIK3R1 PLCB4 PLCD4 PLD3 PLIN3 PLP2 PMF1 POPDC3 POU3F4 PPAN PPBP PPL PPP2R1B PRDM14 PRDM16 PRELID1 PRF1 PSMA4 PSMD4 PTK2 PTPRE PTS RAB31 RAB3IP RAD23B RAI2 RAPGEF4 RARG RB1CC1 RGS2 RHOV RNASEH2C RNF135 RNF145 RNF181 RPA2 RPS15 RPS21 RPS6KA2 RPS6KB2 RXRA S100A10 SASH1 SAT1 SBSN SDR39U1 SELENOP SERTAD3 SH3BGRL3 SLC10A2 SLC11A2 SLC18A3 SLC25A13 SLC2A8 SLC38A1 SLC39A14 SLC39A5 SLC6A14 SLC6A3 SLC9B2 SLPI SMO SMPD3 SMURF1 SNAP29 SNRPD1 SNTB2 SNX16 SOCS3 SP4 SP7 SPEG SRD5A1 SUGT1 SUMF1 SUMO2 SUOX SYNE3 SYT3 TBC1D3B TBL1X TEK TFF2 TGFBRAP1 THEMIS2 TIMM10 TIMP3 TMEM106B TMEM134 TMEM95 TNF TNFSF11 TNNC1 TNPO1 TNRC6A TOR1AIP2 TP63 TPD52 TPK1 TRIM27 TRIM28 TRPM7 TSLP TSPOAP1 TXNDC17 TXNDC9 TYMS UBA1 UBALD1 UBE2U UBL3 ULK1 VCPKMT VDAC2 VDR VEGFB VRK1 VSIR WBP1L WDR46 WNT6 YAP1 ZC3HAV1 ZCCHC3 ZFPM1 ZMAT5 ZNF410 ZNF771
Column: EMS117977-supplement-Supplementary_Data2.xlsx-6235_preselected_GeneSets-Unnamed_261
Caption: run the final BubbleMap analysis, we used a total of 24 selected gene sets (**Supplementary Data 2**)

Paper: PMC7610367 (part 12 of 42)
